Paper: PMC6283831
Source: Rummagene, which extracts columns of genes from supplementary tables. Genes are given as human symbols even where the study used another organism, and not in the table's order.

Column: 42003_2018_220_MOESM2_ESM.xlsx-S1a-Well; 42003_2018_220_MOESM2_ESM.xlsx-S1c-Well
Caption: The parent strain for both test strains used in this paper was Escherichia coli BW2511**3**  Supplementary Data 1
Genes (26): DIO3, ARHGEF15, ENPP3, F5, DIO2, F3, F2, C5, C9, C7, C4A, C3, CD80, F7, F9, ATP5PF, NDUFA2, PLEKHM1, F8, C6, C12orf57, MAB21L3, CENPX, ACKR2, UBA7, C2

Column: 42003_2018_220_MOESM3_ESM.xlsx-S2a-Well
Caption: to answer a particular question: which factors have the largest effect on growth/productivity (Group **1**)  Supplementary Data 2
Genes (27): CLIC1, CENPX, C7, MAB21L3, F5, F7, PLEKHM1, ARHGEF15, ENPP3, BAG6, C5, DIO3, C3, F2, C12orf57, NDUFA2, CD80, UBA7, F3, C4A, DIO2, ACKR2, WHR1, C6, C9, C2, ATP5PF

Column: 42003_2018_220_MOESM3_ESM.xlsx-S2c-Well
Caption: to answer a particular question: which factors have the largest effect on growth/productivity (Group **1**)  Supplementary Data 2
Genes (26): ACKR2, F3, C4A, ATP5PF, F2, F5, CLIC1, C7, DIO3, ARHGEF15, ENPP3, C9, F7, PLEKHM1, UBA7, C3, NDUFA2, BAG6, C6, CENPX, C2, DIO2, CD80, C5, MAB21L3, WHR1

Column: 42003_2018_220_MOESM5_ESM.xlsx-S4d-Well
Caption: All raw and processed data are available online (Supplementary Data **4**)  Supplementary Data 4
Genes (27): C2, C4A, C6, ACKR2, CENPX, CD80, DIO3, F2, C9, F7, PLEKHM1, ARHGEF15, F8, ATP5PF, UBA7, C7, NDUFA2, C12orf57, F9, F3, MAB21L3, F5, F10, C5, DIO2, C3, ENPP3

Column: 42003_2018_220_MOESM5_ESM.xlsx-S4e-Well
Caption: All raw and processed data are available online (Supplementary Data **4**)  Supplementary Data 4
Genes (32): MSH5, ATP5PF, C7, DIO3, NDUFA2, WHR1, C3, F7, F3, C6orf47, C4A, CENPX, CD80, C2, F8, CLIC1, F2, ARHGEF15, F10, BAG6, F5, ACKR2, MAB21L3, C5, F9, C12orf57, UBA7, C9, DIO2, C6, ENPP3, PLEKHM1
